Paper: PMC12209946
Gene lists read by software from the paper's tables and supplementary files (Rummagene). Names were converted to human gene symbols, whatever the organism studied; row order is not kept.

Column: BLOODA_ADV-2024-014671-mmc1.xlsx-Supplementary_table_2-Unnamed_2
Genes (46): PKN3, ATP2A2, XRCC1, ARPC3, DTX1, ARHGEF1, DIAPH2, MCF2L, RHPN2, TTC1, VAV1, HINFP, ATXN1L, PKN1, ALDH1A3, EP300, RAP1GDS1, AKAP13, TRIO, PLCG1, LLPH, NUP107, RIPOR1, ARHGEF18, FGD6, ARHGEF11, ARHGEF12, WDR13, DBNL, SEMG2, SMC1A, ACACA, MRPL11, VAV3, RIPOR2, ROCK1, DAAM1, ATAD2, RHOC, PKN2, ACAT1, KIF3A, DIAPH1, MKI67, POF1B, RHOB
